Paper: PMC11977726
Gene lists read by software from the paper's tables and supplementary files (Rummagene). Names were converted to human gene symbols, whatever the organism studied; row order is not kept.

Column: medi-104-e41804-s004.xlsx-Table_S6-The_SMR_results_of_whole_uterus
Genes (796): A4GNT ABCD3 ABHD12 ABO ACCS ACP6 ACTR1B ACYP2 ADA2 ADAD2 ADAM22 ADAM32 ADAT1 ADGRG7 ADHFE1 ADORA2B AGA AGAP4 AGAP6 AGAP9 AHI1 AKAP3 AKR1C2 ALDH16A1 ALDH8A1 ALDH9A1 ALOX15 AMACR AMH AMPD3 AMT ANAPC13 ANAPC4 ANKRD36B ANKRD65 ANO5 AP3B2 AP3S2 AP4M1 APIP APOBEC3G APOL4 ARFIP1 ARHGEF35 ARL16 ARL17A ARMS2 ARSA ART5 AS3MT ASAH2 ASCL5 ASPG ATAD3B ATG10 ATP13A4 ATP23 ATP5IF1 ATP5MC2 ATP5MJ ATP6V1E2 ATP6V1G2 BAK1 BBS2 BCR BDH2 BEND6 BKGD BLTP3A BPI BTBD16 BTN3A1 BTN3A2 C15orf40 C19orf44 C1GALT1 C1QL3 C1orf174 C2orf92 CABCOCO1 CADPS2 CAPG CAPN12 CAPN8 CAPN9 CARD14 CASP7 CAST CAVIN3 CBLN1 CBLN3 CBS CCDC110 CCDC116 CCDC122 CCDC169 CCDC32 CCDC40 CCDC57 CCDC82 CCHCR1 CCT6B CCT8 CCZ1 CCZ1B CD151 CD164L2 CD207 CD22 CD5 CD52 CDC16 CDC25A CDC25B CDC26 CDCA7 CDH23 CDK10 CDK11A CDO1 CENPP CENPQ CENPX CEP192 CEP63 CER1 CERS4 CES1 CFAP210 CFAP43 CGGBP1 CHAF1A CHAF1B CHPT1 CHRAC1 CHST13 CHURC1 CIAO3 CIB1 CISD2 CKS2 CLDN23 CLEC12A CLEC18A CLEC4F CLHC1 CLUL1 CLXN CNGA1 CNGA4 CNKSR1 COA6 COL21A1 COQ5 CPNE1 CPSF1 CPT1B CRB2 CRELD1 CRHR2 CRIPTO CSGALNACT2 CSTB CTSH CTSW CWF19L1 CYP27C1 CYP2D6 CYP4F11 CYP4V2 D2HGDH DAGLB DBF4B DDT DDTL DDX11 DDX31 DDX55 DECR2 DEMA1 DENND3 DHFR DHODH DHRS4 DHRS4L2 DISP2 DLG5 DMRT2 DNA2 DNAAF3 DNAJC15 DNLZ DPH1 DPYSL4 DRAM2 DRC2 DRC8 DRICH1 DSCC1 DUS3L DYNLT2B EBPL ECHDC3 ECI2 EDEM3 EFCAB13 EFHB EIF2A EIF2B2 ELAC2 EMC1 EMP2 EPHB1 ERAP2 ERCC3 ERCC6 ERV3-1 ESPNL ETFDH EVPL EXOSC6 FAH FAHD1 FAM228B FAM47E FANCA FANCG FARP2 FBF1 FBLL1 FBN2 FBXO39 FCGRT FEM1A FFAR1 FIGNL1 FIS1 FKRP FLCN FLG FLYWCH1 FMO2 FN3KRP FNDC9 FOXD4 FOXRED1 FRRS1L FSIP2 FTCDNL1 FTSJ3 G6PC2 GAA GABRB3 GALNT3 GALNT8 GATC GATD3 GBP3 GBP7 GCC2 GDPGP1 GET1 GFM1 GGACT GGH GLB1L3 GLIPR1L2 GMPPB GNG10 GOLGA6L4 GOLGA6L9 GOLGA8A GOLGA8B GOLGA8M GOLGA8N GOLGA8O GOLGA8Q GPR17 GPR180 GPX7 GRHPR GRK4 GSKIP GSTM3 GSTM5 GSTO2 GSTT2 GSTT2B GSTZ1 GTF2A1L GTF2H2 GTF2H4 GTF2IRD2 GTPBP10 H3-3A HAUS4 HDAC10 HDHD3 HEATR3 HELB HEPHL1 HFM1 HLA-C HLA-DOB HLA-DQA1 HLA-DQA2 HLA-DQB1 HLA-DQB2 HLA-DRB5 HNRNPA1L2 HRNR HSD17B12 HTATIP2 HYAL3 IDUA IFIT5 IFT38 IFT74 IKBIP IL32 INPP5E INTS1 IQCB1 IQGAP1 IQSEC3 IRAG2 ITGB3BP ITPA ITPRID1 KCNK1 KIAA0753 KIAA1143 KIF25 KLHDC8B KLKB1 KNOP1 KNSTRN KRI1 L3HYPDH LAMC2 LARS1 LASP1NB LBHD1 LBX2 LCA5L LCN12 LDHC LIAT1 LIMD1 LINS1 LOC124902694 LRCH4 LRCOL1 LRMDA LRPPRC LRRC23 LRRC37A LRRC37A2 LRRC46 LRRC57 LRRC61 LRRIQ3 LRWD1 LSG1 LSMEM1 LY6G5B LY75 LYNX1 MAEA MAG MAN2C1 MAP1B MAP2K5 MAPDA MAPK12 MAPK13 MARCHF1 MAST2 MASTL MCHR1 MCOLN2 MDGA1 MED24 MED28 MERTK METTL18 METTL26 METTL27 METTL2B MGMT MGRN1 MICA MICB MIF MIPEP MRAP2 MRE11 MRI1 MROH6 MRPL21 MRPL23 MRPL34 MRPL35 MRPL39 MRPL41 MRPL43 MRPL51 MRPS10 MRPS7 MRPS9 MS4A14 MSH2 MTERF4 MTHFS MTRF1L MUC20 MUL1 MX1 MXD3 MXRA7 MYCBPAP MYL5 MYLK2 MYLK4 MYOM2 NAAA NADSYN1 NAPG NAPRT NARF NBPF3 NCKIPSD NDUFA6 NDUFAF4 NDUFS5 NDUFV3 NEIL2 NELFCD NHSL1 NLRC3 NME1 NME2 NME7 NMRK1 NOMO3 NOS2 NPHP3 NPIPA1 NPIPA5 NPIPB2 NPRL3 NQO2 NSA2 NSUN2 NSUN6 NT5C3B NTAQ1 NTNG1 NTPCR NUDT13 NUDT2 NUDT8 NUP107 NUP42 NUP54 NUP85 NUPR2 NUTM2A NUTM2B NUTM2E OCLN OPN1SW OR7D2 PACRG PAK1 PAM16 PCGF3 PCNX1 PDCD1LG2 PERM1 PEX6 PGPEP1 PHYHD1 PIGB PIGP PIGZ PILRA PILRB PIP5KL1 PITRM1 PKDREJ PLA2G4C PLAAT3 PLGLB1 PLGRKT PLPP2 PLPP7 PM20D1 PNMA8A PNP POFUT3 POGLUT1 POLI POLR1B POLR1D POLR2J2 POM121 POMZP3 POR POU2F3 PPA1 PPCDC PPDPF PPFIA1 PPIE PPIL2 PPIL3 PPM1N PRELID3A PRH1 PRKD3 PRPSAP2 PRR4 PSMF1 PSMG4 PSORS1C2 PSPH PTGR1 PTGR2 PTPN5 PTTG1IP PWP2 PYROXD2 QDPR QRSL1 QTGAL RAB40C RALGAPA1 RBL2 RBM23 RBM6 RCCD1 RCVRN REELD1 RFC4 RFT1 RFX8 RGPD1 RGPD8 RGS11 RHBDL1 RHD RHOD RIBC2 RMI2 RNF207 ROBO3 RPA2 RPL36AL RPL8 RPL9 RPS18 RPS23 RPS26 RRM1 RSPO4 RTN1 SAP25 SAXO2 SCAMP5 SCAPER SCN2A SCRN2 SDCBP2 SDCCAG8 SEC14L4 SEC14L6 SEPTIN12 SEPTIN2 SERF1A SERHL2 SERPIND1 SETD9 SF3A3 SF3B2 SFMBT1 SFXN4 SGCA SH3BGR SH3YL1 SHMT1 SHPK SIGLEC12 SIGLEC16 SIRAL2 SIRPB1 SKIC2 SLC18B1 SLC22A15 SLC22A31 SLC23A3 SLC25A34 SLC25A41 SLC25A51 SLC26A1 SLC28A2 SLC35D1 SLC35E2B SLC39A10 SLC5A11 SLC67A1 SLC68A1 SLC6A1 SLC7A9 SLC9A3 SLC9D1 SLIT1 SMDT1 SMIM19 SMOC2 SMTNL1 SNAP29 SNRNP25 SNUPN SNX16 SNX19 SNX31 SOHLH2 SPATA20 SPC25 SPDL1 SPDYE12 SPG21 SPINK2 SPIRE2 SPMIP8 SPSB2 SPTBN5 SPTSSB SQOR SRD5A3 SRR ST7L STAT4 STON1-GTF2A1L STOX1 STX2 STYXL1 SULT1A2 SULT1C2 SURF1 SURF6 SUSD1 SVIP SYCE1L SYN2 SYNJ2BP TAF1C TAMM41 TAPBPL TAS2R20 TAS2R4 TAS2R43 TATDN3 TBX6 TCF21 TCTN2 TDRD6 THAP5 THNSL2 THOC3 THOC5 TIMM10 TIMM44 TIPIN TLE6 TMEM144 TMEM230 TMEM50B TMEM80 TMPRSS9 TNKS2 TNNI3K TONSL TP53I13 TPRA1 TPSD1 TRABD2A TRAP1 TRAPPC4 TRDMT1 TRIB3 TRIM4 TRIM66 TRIM69 TRPV2 TSFM TSPAN10 TSPO TSPYL5 TSTD1 TTC12 TTC32 TTC38 TTC4 TTLL12 TUFM TUT4 TVP23B TXLNB TXNL4A U2AF1L4 UFSP2 UNC45B UNC5D UPK3B USP6 UTP11 UTS2B UVSSA VARS2 VPS28 VPS53 VPS8 VSIG8 VXN WASHC1 WASHC2C WDR11 WDR18 WDR5 WDR90 WDSUB1 WFDC10B WFDC3 WFIKKN1 WRAP73 XKR9 XPNPEP3 XRCC2 XRRA1 YBEY YEATS4 YPEL3 YTHDC2 ZC3H3 ZFAND2A ZFP1 ZFP57 ZFYVE19 ZGRF1 ZNF100 ZNF107 ZNF124 ZNF132 ZNF160 ZNF181 ZNF223 ZNF232 ZNF25 ZNF257 ZNF266 ZNF304 ZNF320 ZNF322 ZNF334 ZNF391 ZNF417 ZNF429 ZNF454 ZNF500 ZNF528 ZNF534 ZNF556 ZNF559 ZNF575 ZNF584 ZNF587 ZNF589 ZNF600 ZNF660 ZNF717 ZNF718 ZNF749 ZNF761 ZNF763 ZNF77 ZNF772 ZNF83 ZNF880 ZNG1A ZNG1B ZNHIT6 ZP3 ZSCAN23 ZXDC

Column: medi-104-e41804-s004.xlsx-Table_S6-Unnamed_2
Genes (790): A4GNT ABCD3 ABHD12 ABO ACCS ACP6 ACTR1B ACYP2 ADA2 ADAD2 ADAM22 ADAM32 ADAT1 ADGRG7 ADHFE1 ADORA2B AGA AGAP4 AGAP6 AHI1 AKAP3 AKR1C2 ALDH16A1 ALDH8A1 ALDH9A1 ALOX15 AMACR AMH AMPD3 AMT ANAPC13 ANAPC4 ANKRD36B ANKRD65 ANO5 AP3B2 AP3S2 AP4M1 APIP APOBEC3G APOL4 ARFIP1 ARHGEF35 ARL16 ARL17A ARMS2 ARSA ART5 AS3MT ASAH2 ASCL5 ASPG ATAD3B ATG10 ATP13A4 ATP23 ATP5IF1 ATP5MC2 ATP5MJ ATP6V1E2 ATP6V1G2 BAK1 BBS2 BCR BDH2 BEND6 BKGD BLTP3A BPI BTBD16 BTN3A1 BTN3A2 C15orf40 C19orf44 C1GALT1 C1QL3 C1orf174 CABCOCO1 CADPS2 CAPG CAPN12 CAPN8 CAPN9 CARD14 CASP7 CAST CAVIN3 CBLN1 CBLN3 CBS CCDC110 CCDC116 CCDC122 CCDC169 CCDC32 CCDC40 CCDC57 CCDC82 CCHCR1 CCT6B CCT8 CCZ1 CCZ1B CD151 CD164L2 CD207 CD22 CD5 CD52 CDC16 CDC25A CDC25B CDC26 CDCA7 CDH23 CDK10 CDK11A CDO1 CENPP CENPQ CEP192 CEP63 CER1 CERS4 CES1 CFAP210 CFAP43 CGGBP1 CHAF1A CHAF1B CHPT1 CHRAC1 CHST13 CHURC1 CIAO3 CIB1 CISD2 CKS2 CLDN23 CLEC12A CLEC18A CLEC4F CLHC1 CLUL1 CLXN CNGA1 CNGA4 CNKSR1 COA6 COL21A1 COQ5 CPNE1 CPSF1 CPT1B CRB2 CRELD1 CRHR2 CRIPTO CSGALNACT2 CSTB CTSH CTSW CWF19L1 CYP27C1 CYP2D6 CYP4F11 CYP4V2 D2HGDH DAGLB DBF4B DDT DDTL DDX11 DDX31 DDX55 DECR2 DEMA1 DENND3 DHFR DHODH DHRS4 DHRS4L2 DISP2 DLG5 DMRT2 DNA2 DNAAF3 DNAJC15 DNLZ DPH1 DPYSL4 DRAM2 DRC2 DRC8 DRICH1 DSCC1 DUS3L DYNLT2B EBPL ECHDC3 ECI2 EDEM3 EFCAB13 EFHB EIF2A EIF2B2 ELAC2 EMC1 EMP2 EPHB1 ERAP2 ERCC3 ERCC6 ERV3-1 ESPNL ETFDH EVPL EXOSC6 FAH FAHD1 FAM228B FAM47E FANCA FANCG FARP2 FBF1 FBLL1 FBN2 FBXO39 FCGRT FEM1A FFAR1 FIGNL1 FIS1 FKRP FLCN FLG FLYWCH1 FMO2 FN3KRP FNDC9 FOXD4 FOXRED1 FRRS1L FSIP2 FTCDNL1 FTSJ3 G6PC2 GAA GABRB3 GALNT3 GALNT8 GATC GATD3 GBP3 GBP7 GCC2 GDPGP1 GET1 GFM1 GGACT GGH GLB1L3 GLIPR1L2 GMPPB GNG10 GOLGA6L4 GOLGA6L9 GOLGA8A GOLGA8B GOLGA8M GOLGA8N GOLGA8O GOLGA8Q GPR17 GPR180 GPX7 GRHPR GRK4 GSKIP GSTM3 GSTM5 GSTO2 GSTT2 GSTT2B GSTZ1 GTF2A1L GTF2H2 GTF2H4 GTF2IRD2 GTPBP10 H3-3A HAUS4 HDAC10 HDHD3 HEATR3 HELB HEPHL1 HFM1 HLA-C HLA-DOB HLA-DQA1 HLA-DQA2 HLA-DQB1 HLA-DQB2 HLA-DRB5 HNRNPA1L2 HRNR HSD17B12 HTATIP2 HYAL3 IDUA IFIT5 IFT38 IFT74 IKBIP IL32 INPP5E INTS1 IQCB1 IQGAP1 IQSEC3 IRAG2 ITGB3BP ITPA ITPRID1 KCNK1 KIAA0753 KIAA1143 KIF25 KLHDC8B KLKB1 KNOP1 KNSTRN KRI1 L3HYPDH LAMC2 LARS1 LASP1NB LBX2 LCA5L LCN12 LDHC LIAT1 LIMD1 LINS1 LRCH4 LRCOL1 LRMDA LRPPRC LRRC23 LRRC37A LRRC37A2 LRRC46 LRRC57 LRRC61 LRRIQ3 LRWD1 LSG1 LSMEM1 LY6G5B LY75 LYNX1 MAEA MAG MAN2C1 MAP1B MAP2K5 MAPDA MAPK12 MAPK13 MAST2 MASTL MCHR1 MCOLN2 MDGA1 MED24 MED28 MERTK METTL18 METTL26 METTL27 METTL2B MGMT MGRN1 MICA MICB MIF MIPEP MRAP2 MRE11 MRI1 MROH6 MRPL21 MRPL23 MRPL34 MRPL35 MRPL39 MRPL41 MRPL43 MRPL51 MRPS10 MRPS7 MRPS9 MS4A14 MSH2 MTERF4 MTHFS MTRF1L MUC20 MUL1 MX1 MXD3 MXRA7 MYCBPAP MYL5 MYLK2 MYLK4 MYOM2 NAAA NADSYN1 NAPG NAPRT NARF NBPF3 NCKIPSD NDUFA6 NDUFAF4 NDUFS5 NDUFV3 NEIL2 NELFCD NHSL1 NLRC3 NME1 NME1-NME2 NME7 NMRK1 NOMO3 NOS2 NPHP3 NPIPA1 NPIPA5 NPRL3 NQO2 NSA2 NSUN2 NSUN6 NT5C3B NTAQ1 NTNG1 NTPCR NUDT13 NUDT2 NUDT8 NUP107 NUP42 NUP54 NUP85 NUPR2 NUTM2A NUTM2B NUTM2E OCLN OPN1SW OR7D2 PACRG PAK1 PALM2AKAP2 PAM16 PCGF3 PCNX1 PDCD1LG2 PDPK1 PERM1 PEX6 PGPEP1 PHYHD1 PIGB PIGP PIGZ PILRA PILRB PIP5KL1 PITRM1 PKDREJ PLA2G4C PLAAT3 PLGLB1 PLGRKT PLPP2 PLPP7 PM20D1 PMS2 PNMA8A PNP POFUT3 POGLUT1 POLI POLR1B POLR1D POLR2J2 POM121 POMZP3 POR POU2F3 PPA1 PPCDC PPDPF PPFIA1 PPIE PPIL2 PPIL3 PPM1N PRELID3A PRH1 PRKD3 PRPSAP2 PRR4 PSMF1 PSMG4 PSORS1C2 PSPH PTGR1 PTGR2 PTPN5 PTTG1IP PWP2 PYROXD2 QDPR QRSL1 QTGAL RAB40C RALGAPA1 RBL2 RBM23 RBM6 RCCD1 RCVRN RFC4 RFT1 RFX8 RGPD1 RGPD8 RGS11 RHBDL1 RHD RHOD RIBC2 RMI2 RNF207 ROBO3 RPA2 RPL36AL RPL8 RPL9 RPS18 RPS23 RPS26 RRM1 RSPO4 RTN1 SAP25 SAXO2 SCAMP5 SCAPER SCN2A SCRN2 SDCBP2 SDCCAG8 SEC14L4 SEC14L6 SEPTIN12 SERF1A SERHL2 SERPIND1 SETD9 SF3A3 SF3B2 SFMBT1 SFXN4 SGCA SH3BGR SH3YL1 SHMT1 SHPK SIGLEC12 SIGLEC16 SIRAL2 SIRPB1 SKIC2 SLC18B1 SLC22A15 SLC22A31 SLC23A3 SLC25A34 SLC25A41 SLC25A51 SLC26A1 SLC28A2 SLC35D1 SLC35E2B SLC39A10 SLC5A11 SLC67A1 SLC68A1 SLC6A1 SLC7A9 SLC9A3 SLC9D1 SLIT1 SMDT1 SMIM19 SMOC2 SMTNL1 SNAP29 SNRNP25 SNUPN SNX16 SNX19 SNX31 SOHLH2 SPATA20 SPC25 SPDL1 SPG21 SPINK2 SPIRE2 SPMIP8 SPSB2 SPTBN5 SPTSSB SQOR SRD5A3 SRR ST7L STAT4 STON1-GTF2A1L STOX1 STX2 STYXL1 SULT1A2 SULT1C2 SURF1 SURF6 SUSD1 SVIP SYCE1L SYN2 SYNJ2BP TAF1C TAMM41 TAPBPL TAS2R14 TAS2R20 TAS2R4 TAS2R43 TATDN3 TBX6 TCF21 TCTN2 TDRD6 THAP5 THNSL2 THOC3 THOC5 TIMM10 TIMM44 TIPIN TLE6 TMEM144 TMEM230 TMEM50B TMEM80 TMPRSS9 TNKS2 TNNI3K TONSL TP53I13 TPRA1 TPSD1 TRABD2A TRAP1 TRAPPC4 TRDMT1 TRIB3 TRIM4 TRIM66 TRIM69 TRPV2 TSFM TSPAN10 TSPO TSPYL5 TSTD1 TTC12 TTC32 TTC38 TTC4 TTLL12 TUFM TUT4 TVP23B TXLNB TXNL4A U2AF1L4 UFSP2 UNC45B UNC5D UPK3B USP6 UTP11 UTS2B UVSSA VARS2 VPS28 VPS53 VPS8 VSIG8 VXN WASHC2C WDR11 WDR18 WDR5 WDR90 WDSUB1 WFDC10B WFDC3 WFIKKN1 WRAP73 XKR9 XPNPEP3 XRCC2 XRRA1 YBEY YEATS4 YPEL3 YTHDC2 ZC3H3 ZFAND2A ZFP1 ZFP57 ZFYVE19 ZGRF1 ZNF100 ZNF107 ZNF124 ZNF132 ZNF160 ZNF181 ZNF223 ZNF232 ZNF25 ZNF254 ZNF257 ZNF266 ZNF304 ZNF320 ZNF322 ZNF334 ZNF391 ZNF417 ZNF429 ZNF454 ZNF500 ZNF528 ZNF534 ZNF556 ZNF559 ZNF575 ZNF584 ZNF587 ZNF589 ZNF600 ZNF660 ZNF717 ZNF718 ZNF749 ZNF761 ZNF763 ZNF77 ZNF772 ZNF83 ZNF880 ZNG1A ZNG1B ZNHIT6 ZP3 ZSCAN23 ZXDC
